Source: Rummagene, which extracts columns of genes from supplementary tables. Genes are given as human symbols even where the study used another organism, and not in the table's order.

Genes (7): BGLAP, CALCR, COL1A1, CTSK, GAPDH, RUNX2, TRAP
Column: 12967_2021_3187_MOESM1_ESM.docx-0-Gene
Caption: Total RNA was isolated using a Total-RNA isolation kit (Thermo Fisher Scientific, Cat# **1**)  Additional file 1: Table S1. Primers used in real-time quantitative PCR analysis. Table S2. Primers for ChIP-PCR. Table S3. 16S rRNA primers

Paper: PMC8734283
